Paper: PMC11251326
Source: Rummagene, which extracts columns of genes from supplementary tables. Genes are given as human symbols even where the study used another organism, and not in the table's order.

Column: 12935_2024_Article_3436.nxml-Table_2-Symbol
Genes (5): CD274 GAPDH HAVCR2 OLR1 PRRX1

Column: 12935_2024_3436_MOESM1_ESM.docx-0-Gene_Symbol
Genes (148): ABCA1 ABCC4 ACSL6 ACSS2 ADORA1 AFF2 AKAP9 ANXA8 AP1S2 APBB2 ARHGAP6 ARMCX4 ASB2 ASB5 BDKRB2 BICC1 C1QTNF12 CALB2 CCL2 CCL7 CCND2 CD24 CD44 CDKL2 CDKN1B CELF4 CFLAR CLCF1 CPD CREM CSF3 CXCL14 DENR DIXDC1 DKK2 DTNA DUSP10 ENAH EPHA4 EPM2AIP1 EREG FBXO32 FEZ1 FYN GALNT18 GCNT2 GDNF GFOD1 GNG2 GOLGA4 GSTO1 GSTO2 HAVCR2 HECTD2 HIPK2 IER3 IGF1 IGFBP5 IL11 IL1A IL6 INTS6 ITPRIPL2 KCNJ8 KCNMB1 KCNQ5 KRT20 LIF LIPH LPAR4 LRRC8D LRRK2 MAPRE2 MFAP3L MLLT11 NABP1 NFIB NFKBIA NFKBIZ NGF NIPAL1 NOCT NPTX2 NR4A2 NR4A3 NRCAM NT5E ODC1 OLR1 P2RY2 PALM2AKAP2 PDE7B PITPNC1 PLA1A PLEKHG1 PRKX PRND PTCH1 PTGES PTGS2 QPCT RABGAP1L RASL11A RASL12 RASSF10 RGS16 RMDN2 RNF125 S100B SEMA7A SEPTIN4 SGMS2 SH3BGR SH3KBP1 SIPA1L3 SLC12A2 SLC20A1 SLC22A4 SLC26A7 SLC2A13 SLC43A3 SLC6A17 SLCO3A1 SLCO4A1 SOX11 STARD10 STK38L SYNPO2 SYT13 SYT7 SYTL2 THBD THSD7A TIAM2 TJP2 TMCC3 TNFAIP3 TNFRSF9 TRPV2 TTC39B TTPAL TUBA8 TXNDC9 UCHL1 VCAM1 WFS1 ZC3H12A ZDHHC14
